Paper: PMC5996185
Source: Rummagene, which extracts columns of genes from supplementary tables. Genes are given as human symbols even where the study used another organism, and not in the table's order.

Column: Data_Sheet_1.DOCX-3-Interactor
Caption: Cancer, we conducted literature search on public curated pathway databases Reactome (Croft et al., **2**)  Click here for additional data file
Genes (140): ABL1, ACHE, AHR, AKT1, AKT2, AKT3, ANXA1, ARHGEF2, ARHGEF7, ASAH1, ATAD5, ATF1, ATM, ATR, AURKA, BAD, BAK1, BARD1, BAX, BCL2, BID, BMPR1A, BMPR2, BRAF, BRCA1, BRCA2, CASP3, CASP8, CASP9, CDC25A, CDC25B, CDC25C, CDC42, CDH1, CDK1, CDK2, CDK4, CDK7, CERK, CHEK1, CHEK2, CHUK, CREB1, CSNK1D, CYP19A1, DAG1, DCAKD, DNMBP, E2F1, EGFR, EP300, ERAL1, ERBB2, ESR1, ESR2, ESRRA, ESRRB, ESRRG, FADD, FOSL1, FOXO1, GADD45A, GRB2, GRIA3, GRN, GSK3A, HDAC1, HIPK2, IMPA1, IRS1, ITPKC, JAK1, JUN, KRAS, MAP2K1, MAP3K7CL, MAX, MDM2, MYC, MYT1, NAB1, NCOA2, NCOA3, NF1, NFKB1, NOS1, NOXA1, NR0B1, NR3C1, PLK1, PPARA, PPP4R3B, PRKCA, PRKCB, PTEN, RAC1, RAD51, RAD54L, RALA, RALGAPA1, RAP1A, RASGEF1A, RASGRP3, RHEB, RHO, RPP38, RRM1, SELENOK, SIRT1, SMAD1, SMAD2, SMAD3, SMAD4, SMAD6, SMAD7, SP1, STAT1, STK11, TAB1, TFPI, TNIP2, TP53, TRADD, TSC1, TSC2, TUBA1A, TUBA1C, TUBA3C, TUBAL3, TUBB, TUBB1, TUBB6, TUBB8, TYMS, UBE2F, VEGFA, WEE1, XRCC3, XYLT2, ZHX2

Column: Data_Sheet_1.DOCX-3-Interactee
Caption: Cancer, we conducted literature search on public curated pathway databases Reactome (Croft et al., **2**)  Click here for additional data file
Genes (124): ACHE, AKT1, ANXA1, ARHGEF2, ARHGEF7, ASAH1, ATF1, BAD, BARD1, BAX, BCL2, BID, BLM, BMPR2, BRAF, BRCA1, BRCA2, CASP3, CASP9, CCND1, CDC25A, CDC25B, CDC25C, CDC42, CDH1, CDK2, CDK4, CDK7, CERK, CHEK1, CHEK2, CHUK, CREB1, CYP19A1, DAG1, DNMBP, E2F1, EGFR, EP300, ERAL1, ESR1, ESR2, ESRRA, ESRRB, FADD, FOSL1, FOXO1, GADD45A, GRB2, GRN, GSK3A, HDAC1, HSPG2, IRS1, JAK1, JUN, KRAS, MAP2K1, MAP3K7CL, MAX, MDM2, MMP1, MRE11, MSH2, MSH6, MTOR, MYC, MYT1, NAB1, NCOA2, NCOA3, NFKB1, NOXA1, NR3C1, ODC1, PAK1, PLK1, PLK3, PPARA, PPP4R3B, PRKCB, PRKG1, PTEN, RAC1, RAD50, RAD51, RAD54L, RALGAPA1, RAP1A, RASGRP3, RHEB, RHO, RPP38, RRM1, SELENOK, SIRT1, SMAD1, SMAD2, SMAD3, SMAD4, SMAD7, SP1, STAT1, TAB1, TFPI, TP53, TRADD, TSC1, TSC2, TUBA1A, TUBA3C, TUBAL3, TUBB, TUBB1, TUBB6, TUBB8, TYMS, UBE2F, VEGFA, WEE1, XRCC3, XYLT2, ZHX2, ZMIZ1

Column: Data_Sheet_1.DOCX-4-Protein
Caption: Cancer, we conducted literature search on public curated pathway databases Reactome (Croft et al., **2**)  Click here for additional data file
Genes (66): ABCB1, ABL1, ACHE, AHR, AKT1, ANXA1, BCL2, BLM, BRCA1, BRCA2, CASP3, CASP8, CDC25A, CDH1, CDK2, CHEK1, CHEK2, CHUK, CREB1, CYP19A1, DHFR, DNMBP, E2F1, EGFR, EP300, ERBB2, ESR1, ESR2, ESRRA, ESRRB, ESRRG, FOSL1, FOXO1, GADD45A, GRN, GSK3A, IMPA1, IRS1, JUN, MRE11, MSH2, MSH6, MTOR, MYC, NCOA1, NCOA3, NOS1, NR0B1, NR3C1, PPARA, PTEN, RAD50, RAD51, RRM1, SMAD1, SMAD3, SMAD4, SP1, TP53, TUBA1A, TUBB, TUBB1, TYMS, VEGFA, XRCC3, ZHX2

Column: Data_Sheet_1.DOCX-5-Protein_name
Caption: Cancer, we conducted literature search on public curated pathway databases Reactome (Croft et al., **2**)  Click here for additional data file
Genes (165): ABCB1, ABL1, ACHE, AHR, AKT1, AKT2, AKT3, ANXA1, ARHGEF2, ARHGEF7, ASAH1, ATAD5, ATF1, ATM, ATR, AURKA, BACH1, BAD, BAK1, BARD1, BAX, BCL2, BID, BLM, BMPR1A, BMPR2, BRAF, BRCA1, BRCA2, CASP3, CASP8, CASP9, CCND1, CDC25A, CDC25B, CDC25C, CDC42, CDH1, CDK1, CDK2, CDK4, CDK7, CDK9, CERK, CHEK1, CHEK2, CHUK, CREB1, CSNK1D, CYP19A1, CYP1A1, DAG1, DCAKD, DHFR, DNMBP, E2F1, EGFR, EP300, ERAL1, ERBB2, ESR1, ESR2, ESRRA, ESRRB, ESRRG, FADD, FOSL1, FOXO1, GADD45A, GRB2, GRIA3, GRN, GSK3A, HDAC1, HIPK2, HSPG2, IMPA1, IRS1, ITPKC, JAK1, JUN, KRAS, MAP2K1, MAP3K7CL, MAX, MDM2, MGMT, MMP1, MRE11, MSH2, MSH6, MTOR, MYC, MYT1, NAB1, NCOA1, NCOA2, NCOA3, NF1, NFKB1, NOS1, NOXA1, NQO2, NR0B1, NR3C1, ODC1, PAK1, PHB1, PIAS1, PLK1, PLK3, PML, PPARA, PPP4R3B, PRKCA, PRKCB, PRKG1, PTEN, RAC1, RAD50, RAD51, RAD54L, RALA, RALGAPA1, RAP1A, RASGEF1A, RASGRP3, RHEB, RHO, RPP38, RRM1, SELENOK, SIRT1, SMAD1, SMAD2, SMAD3, SMAD4, SMAD6, SMAD7, SP1, STAT1, STK11, TAB1, TFPI, TNIP2, TP53, TRADD, TSC1, TSC2, TUBA1A, TUBA1C, TUBA3C, TUBAL3, TUBB, TUBB1, TUBB6, TUBB8, TYMS, UBE2F, VEGFA, WEE1, XRCC3, XYLT2, ZHX2, ZMIZ1
